Gene lists read by software from the paper's tables and supplementary files (Rummagene). Names were converted to human gene symbols, whatever the organism studied; row order is not kept.

Genes (13): CPT1B TPM2 SIRT2 KBTBD12 NDRG2 STRIP2 MLF1 SYNPO2L TNNT1 PKIG BCL2L1 RBM24 NSUN2
Column: fvets-08-634577.nxml--AccID
Caption: SYNPO2L, SIRT2, etc. The top 15 differentially expressed alternatively spliced genes are listed in **Table 2**  Top 15 differentially expressed alternatively spliced genes between Japanese Black cattle and Chinese Red SteppesTPM2STRIP2CPT1BSYNPO2LSIRT2ENSBTAG00000023039BOLABCL2L1KBTBD12MLF1NDRG2NSUN2PKIGTNNT1RBM24

Paper: PMC8116494
